Paper: PMC11086058
Source: Rummagene, which extracts columns of genes from supplementary tables. Genes are given as human symbols even where the study used another organism, and not in the table's order.

Column: sensors-24-02746.nxml-Table_1-F
Genes (11): ATP5PF F10 F11 F12 F2 F3 F5 F7 F8 F9 MAMLD1
